Source: Rummagene, which extracts columns of genes from supplementary tables. Genes are given as human symbols even where the study used another organism, and not in the table's order.

Genes (105): BBC3 IL31 BCL2 MOCS1 VEGFA TLR4 POLQ IL4R HDAC9 BRD4 MAD1L1 IL6R IL9 TET2 B3GAT1 BCR ABL1 OR51Q1 RUNX1 TNFRSF25 PDE4DIP TRAF4 SETD2 RAB22A STAT5A SH3PXD2A HSPBP1 WIF1 ITGB1 CDH13 HMGA1 HMOX1 TLR2 ITGAV FXR1 PIM1 GSTP1 JAK2 TNFRSF21 RAB27A FOXO1 SGMS1 PDGFRB ARHGAP42 CYP2B6 DYNC2I1 GATA2 HRAS STAT5B SLC12A7 MITF EDARADD NRAS SLC6A4 SMC4 KRAS CD44 SH2B3 KRTCAP3 CSNK1E BCL2L11 TLR9 ZEB2 TP73 KMT2C IL13 BAX BIK NEUROG1 TERT RASGRP4 FTCD RPTN MCL1 MSH5 BID TPSAB1 CHEK2 TBL1XR1 ETS1 GFI1B CDH1 RASGEF1B GRM2 SCG2 ATM ZNF134 DNMT3A MECOM GADD45A SLC2A14 ABCA2 KIT CDH7 TRPV6 HRK PMAIP1 IL6 HSP90AA1 S100A7A MYC CIDEB ZNF521 EAPP OTX2
Column: CLT2-15-e70106-s001.docx-1-GENE

Paper: PMC12486320
